Source: Rummagene, which extracts columns of genes from supplementary tables. Genes are given as human symbols even where the study used another organism, and not in the table's order.

Genes (930): KLHL29, ACSL1, C3orf62, TRIAP1, CD74, SMIM3, FNDC3B, PDGFA, DMD, SFXN3, SHC1, DNAH17, APBB3, ALDH3A2, CXCL2, HPS1, FRS2, GBP2, C3, BASP1, SRRD, THAP6, LYPLA2, COMMD5, SLC38A9, MFNG, ATG14, SOCS3, BTBD19, STARD10, TNFRSF10B, TBC1D7, IL1B, TFPI2, DRAXIN, RGS20, GPR39, CYBA, ABTB1, QRICH2, DUSP6, IRF2BP2, CDC42SE1, TUBA1A, ORAI3, RECK, WDR45, MAFB, SLC15A3, RAB11FIP2, SIGLEC15, ACSF3, SMIM29, GOLGA1, ARHGAP18, TRIM55, KLF4, CCDC159, RGS4, RPRD1A, RPS28, BCAT2, YBX3, ETV5, ENPP3, GPR108, SEC23A, LMF1, CDH24, SEMA4D, TOMM7, FAH, CPNE7, LRP10, LDB1, HOOK2, CEACAM1, PLXNB3, LRRC8E, ARSD, IFITM1, SPTBN1, DOCK4, RIT1, MIMS2, IMPACT, EXD3, ANTKMT, APOBEC3C, MFAP3, DDR1, MX1, IDUA, PARP10, PLEKHA1, SQLE, HLA-A, SLC11A1, ZMYM2, SERINC3, HDAC5, NAV3, PTPRG, SLC26A11, UNC93B1, PCNX2, WIPF1, KIFC2, RPS12, GPX4, SPRED3, ATOX1, APH1B, RGL1, NDUFAF8, SCG5, PCSK1N, CLSTN2, HMGCR, GPR183, SLC4A7, RINL, TRERF1, CXCL6, PLAG1, ITGB8, PTPRM, TSPAN10, PTPRJ, ADAMTS14, LAMA5, SPAG4, OBSCN, ARHGEF37, ATP13A2, TRIB1, AASS, TRPT1, NRN1, HEXA, MKNK2, GPNMB, PTPRK, ZSWIM4, RGS12, OSTM1, GLIS2, ZHX2, WDR54, KLF3, ITPKC, BTG1, PCYOX1L, SCML2, GUCY1A1, NR1H3, BTN3A2, ULK3, HERC4, P3H2, CARD19, DSTYK, VLDLR, NAB1, MCFD2, CELSR3, FRMD4A, RTL6, BBC3, TMEM140, DHX58, TLCD1, TVP23B, PNPLA8, CYTH4, SH3BP5, STAT1, CD22, COQ8A, CPQ, PLA2G4C, OLFML2B, DYNC2H1, PBXIP1, HMGA2, TPK1, MAPK13, ENTPD5, MMP9, NSMCE1, ADAMTS10, FHIP2A, CD70, SPOCK2, MPP4, UBE2L6, SH3PXD2A, CFAP263, IFITM3, TIMM8B, ARHGAP22, CXCL3, EXOC4, ATOSB, MXD1, SLITRK5, CST3, PLK3, STN1, ASAH1, RPLP0, SAMD9, PHLDA3, TRIM66, ITGAV, P2RX4, AGTRAP, ADAMTS13, SYNGR2, ZBTB37, NCR3LG1, GEMIN8, RPL13A, EEIG1, ULK1, MINDY2, CLU, FAT4, B2M, IRAK2, GPR137B, MAP3K12, ARID3A, PLA2G6, TRIM46, HMGA1, TECPR2, FHOD3, MMP1, EVA1B, CCDC191, HK3, ENO3, APLP2, SHFL, MYD88, DGKH, RTL5, PAN2, CYFIP2, SMAD7, TSPAN31, QTMAN, HLA-B, ARSJ, NID1, ZNF25, LONRF1, JAG1, RDH10, SEMA3B, RNF44, LAMTOR2, GOLM2, FDFT1, SLC25A37, CUX1, TFB1M, CLIP2, SNX8, SCD, DPY19L1, ZNF503, SLC30A1, GPSM3, ABCA3, TLCD5, NRP2, ZNF843, PNRC2, SLC50A1, STK38L, HAS3, TUBG2, MAN2B2, SEMA3C, TRIM32, ITGB7, CAPG, ARRB1, AKAP13, SUSD1, CKB, TTLL3, ZBTB7C, LYPD1, NBR1, ARHGEF10L, NECAP1, NT5E, SYMPK, CCDC71L, ZMAT3, KPNA5, TRIOBP, TNFRSF10A, MTHFR, MST1, LIPA, KHNYN, GNPTG, ABAT, ACLY, CD163L1, AHDC1, LAPTM5, FKBP10, PPFIBP2, RPUSD4, SLC35F5, NLRP1, TBC1D17, WWTR1, TNFRSF10D, KLC4, HOXA1, ZCCHC14, MYO1D, KCNN4, DNAAF5, TNS3, ETFB, SYNGAP1, BDH2, RNF128, ITGAX, PILRA, SLC35D2, KDM7A, C3AR1, SLC67A1, BTBD1, AFMID, TCF4, MPG, JUNB, PGM2L1, HNMT, UBXN6, SEMA3A, ZNF76, AMPD3, PAG1, GOLGA7B, EZH1, ANGPTL4, ENG, CALCOCO1, HIVEP3, ATP6V1G1, MMP10, IFIH1, C1R, SAMD9L, NFKBIL1, JOSD2, SLC8A1, PRDX5, CC2D2A, FAM149B1, CERS4, PNRC1, SULT1C4, THBS3, LYST, EME2, EPB41L1, SQOR, PLD2, CAMK1D, ADAMTS1, MYOM3, TMEM178B, TGFBR3, TGM2, SASH1, TMEM102, SPRYD3, PHF1, CCND1, TNRC6C, HSD11B1L, MACC1, GGT1, ABCC10, B3GAT3, SHANK1, DUSP5, MPV17, MTURN, AFF3, DNAJC18, TET3, CIRBP, AHNAK2, ABCA1, CCDC57, WHRN, ABHD4, EXOSC4, DIXDC1, TSC22D3, ARVCF, KLHL24, DOCK8, GXYLT1, DDX60, POGLUT2, CCDC24, MAPKAPK3, SLC39A10, PCGF2, DENND1C, CASP4, PLXND1, NKIRAS2, SPRY2, INHBE, TP53I3, ASS1, SPARC, S100A16, IRF7, CCDC28B, RRAD, ZFP36, TRANK1, LTBP2, TCEA2, RGMB, PLXNC1, DACT1, SAMTOR, EPHX2, DISP1, FAM171A1, CACNB3, PTX3, DCBLD1, CC2D1B, MZF1, TMCC1, SSH2, DALRD3, TMC8, FADS2, DHRS3, NREP, INHBA, BCL2L2, ITGA2, TMEM47, ACP2, GAA, ORAI2, USP32, PREX1, PGPEP1, PNPLA6, THAP8, TKFC, TNRC6B, ANKRD46, GCAT, SOD2, ADGRB2, NUDT14, MARCHF3, SETD7, GNS, ATF3, IL18, SWI5, PKD2, LMBR1L, ABCC5, IGFBP7, SLC12A8, BMF, MYO1F, FAM174C, PSAP, SNX9, UXS1, BMP1, TRIM8, ADAM8, NECAP2, THBD, PBX2, C12orf57, SCPEP1, NICN1, KIRREL3, SYNE1, IL6R, CA12, FAS, IFT140, UBE2E2, DECR2, NOL4L, JARID2, ATG16L2, ADAMTS7, HYAL3, DENND6B, SLC25A45, SAT1, TXNIP, NDUFB10, STARD13, SERPINB2, GRK5, CLDN1, ACAD10, PTPRB, SVIL, CXCL1, ZFHX3, KIAA1671, MAP3K2, LMNTD2, DDB2, WARS1, EGLN3, KLHL28, LRSAM1, RRAGD, WHR1, AP1S1, DCBLD2, ANKFY1, PDCD4, BMAL1, CXCL8, COL6A2, MEF2A, PEX10, EXD2, TECPR1, LBHD1, SLC25A29, SNX29, VAC14, PPP1R18, PLIN2, PLEKHB2, MAST3, LTBP3, RSAD2, KIF3C, ZNF397, HMGCS1, GDE1, NUDT16L1, TMOD2, SKAP1, HLA-DRB1, ADGRE5, HPS4, LAMA3, POLR3A, VSIR, OCEL1, KDM2A, SMPD1, EML3, ATP6V0E2, ANK2, CNOT12, TRIM22, ANKRD29, EGR1, TMEM53, KIAA0319L, GPR107, BTN2A2, C1S, NAPEPLD, WSCD1, VWCE, ZNF462, FYN, ZNF333, PDP1, TMEM255B, FNIP2, NFKB2, P3H4, F2R, TTLL1, STC1, MFSD6, SEMA3F, ATP7A, NRP1, COXFA4L2, LACC1, TRIM9, MSC, FUCA1, TMEM144, CYTH1, RFTN1, GOLT1A, RHBDF1, KCTD1, BRWD1, EBI3, SHISA2, ARMC9, ZEB2, IL27RA, CLN8, MIA3, AGL, POLD4, NTHL1, TNFAIP3, MOAP1, LMLN, BNC2, IFIT1, VASN, BPHL, VPS35L, MCRIP2, HEXD, RHPN1, PDK2, NALF1, ADAMTS15, SGSM2, SESN1, VGLL4, SACS, TMEM135, PINLYP, HECTD3, FERMT3, EPOR, VPS37C, NADSYN1, MTMR11, ISG15, TTC28, CUEDC2, MORN4, CNTNAP1, FMNL3, HTRA1, SPTBN2, GDF11, CPEB4, TEF, CHST2, LTBP4, ZNF581, ARRB2, MAP4K4, F2RL2, CYSTM1, SLC35E2B, ATRN, KDM5B, CBLN3, TM7SF2, ACVR2B, EIF4B, ATXN1, PIK3AP1, PARD6A, CCL28, RNF149, TMEM94, BCL6, CTSA, NDN, SMYD3, SNCG, COL6A1, AKAP6, TIGAR, ZBTB5, TRIM23, FRMD5, CCM2L, NOTCH2, FBXW9, ITGA5, RGS17, IFI44, CHRNB1, ATP6AP1, HNRNPLL, TUBGCP2, PFKL, SSC5D, CTSB, IFIT2, NOP53, TCN2, LSS, TATDN3, CGN, CORO1B, LAT2, ZFYVE28, HLA-E, STAP2, RIMKLA, HOMER3, ZDHHC11, ELOVL6, CSTB, LPAR2, ACVRL1, DYRK1B, CGNL1, JUP, TRPV2, FHL3, WDR18, PPM1F, SP140, NME3, TNIK, CYP4V2, INPP5K, PIK3IP1, ZBTB17, GPRC5C, RAB20, CFAP96, DNMT3B, SAMD5, TBC1D2, SLC27A1, TFAP2A, CRTC1, YPEL3, LOXL4, GRIN2A, IL7R, CXCL5, COL5A1, BTG2, MCRIP1, ETV1, TSC1, TMEM132A, POLI, PLXNB1, CLIP4, MSMO1, MYLK2, MEGF8, KLHL20, ISCU, CTSK, PABPC1L, LOX, GPX1, ZBTB7B, DAB2IP, MANBA, ABCA12, GALNT7, MARCKS, ITGAM, PHF21A, MEX3A, ZFYVE19, OXCT1, SCG2, VPS9D1, SRGAP1, ERMARD, EHBP1L1, MET, DTX4, KANK2, NCDN, HMGCL, CLBA1, GDPD5, MINK1, PHPT1, IFI27L2, IL6ST, DEAF1, TRAF1, RFX3, MTSS1, FUT4, CAPN5, CLIP3, ATG7, PRKAR1B, DOCK6, CHN1, ACP5, CEBPB, CBX7, RNF19B, SIGIRR, ICAM1, FAM168A, EXTL2, IFI44L, SORT1, KRT7, GUK1, CTXN1, PREX2, GYPC, CD320, PDE4D, PPT2, TLE6, SLC2A3, MEGF9, NEFL, FILIP1L, BDH1, HLA-DPA1, NBDY, ZC3H10, ADAM19, ZNF608, TLE4, ARL4C, IFI16, MMP19, STING1, CEACAM19, SEC31B, VDR, VAMP2, SORL1, MXRA8, NCEH1, GASK1B, CTSD, GNAI2, VPS13C, NRIP1, RPS6KC1, PMM1, DNAH5, RAB3D, MVD, FRYL, UBAC2, FAM3C, TGM5, GPANK1, PDE4DIP, SLFN5, UGCG, ABTB2, TMEM14C, DOCK11, PLAT, METRN, BTN3A3, PAPLN, BIRC3, ARL6IP5, PLAU, REV3L, TLL1, TP53INP2, TCP11L1, GNG4, IGF2BP3, JAK3, IFI6, UBE2O, FDXR, OSCAR, SIRAL1, PIK3R1, IGF2R, MAN1B1, C8orf58, TCEA3, JAK1, CHD9, SMIM14, IFIT3, ALDH1A3, NPC1, CYB561D1, PMVK, FIBCD1, DLG4, GGT7, RGL2, ATP6V1C1, GGN, LIPH, LAMB1, VEGFB, NR4A2, GREB1, PTGES, MYL5, BTN3A1, ZP3, S100A6, TPRG1L, ST6GALNAC4, NFKBIE, FBXL19, B4GALT7, RASSF4, C5AR1, SEZ6L2
Column: mmc2.xlsx-Table_S5-Unnamed_17

Genes (156): PAPPA, PCDH9, SEMA3E, HS2ST1, JAG1, MAP2, SCN2A, ANGPT1, DIPK2A, CD96, SLIT2, PUS7L, MYH15, FZD1, FSIP2, KCNK2, TSPAN12, PDE4D, SPTLC3, ZNF805, AMOTL1, RFX7, LRRC69, COL5A2, ADGRL2, PGCKA1, TNFRSF21, FLRT2, CACNA1A, ADAMTS9, LEPR, ADAMTS1, TRIB2, IL1RAP, CHSY3, TENT5A, PEG10, RGS4, STYK1, MMP16, MYSM1, TNFSF15, IFI44L, DPY19L3, GBP1, ZC2HC1A, EDNRB, NECTIN3, TRPS1, GRIK2, FRMD4B, DSEL, STEAP2, KYNU, KCNJ8, RAB38, FLRT3, GULP1, DAPK1, SEMA3A, TNC, GLIPR1, NEK10, KITLG, HSD17B2, XDH, SEMA3C, SLC36A4, MMD, SLC44A5, PRELID3B, CASP1, C21orf91, TRIM22, NAV3, SLC38A4, POC1B, TENM4, ANKEF1, CCDC82, CPED1, TFPI, LIN7C, PTN, PPARGC1A, GPR85, CRYBG3, CPEB2, LRRC8B, RARB, PBX1, SYT1, ABCA13, PPIP5K2, CPNE8, SLC16A7, TRIM34, ABCC9, MINAR1, PDE4B, SCN3A, DUSP10, FPR1, FPR2, PHLDA1, ZC3H12C, SYT16, PRKACB, MPHOSPH6, STEAP1, LRIF1, ZNF714, ZEB2, CDH11, MAML2, YAP1, PLA2G4A, RAB11FIP2, DPYD, KIAA1217, FBN1, CFH, TMTC1, CDH18, CSRNP3, PTGS2, BLTP3B, S1PR1, MMP13, SLFN5, FAM13C, ATP2B1, CRISPLD1, BRIP1, FAM171B, SSPN, ADGRF5, LPXN, RUNX2, TANC2, ETV1, MMP3, LGR5, AIM2, SMCO4, HTR7, MYL1, PITPNB, PRICKLE1, PLPP3, TENM2, GALNT3, SUCO, CILK1, GBP4, TIMP3
Column: mmc2.xlsx-Table_S6-MDA-MB-231

Genes (37): TDRD3, NDUFB7, ARHGAP44, BBS9, PDK4, SCN9A, DRAM1, PLSCR4, PPM1H, SMIM10L1, LGALS9B, ICA1, SUMF1, CYRIA, NEBL, DTX4, TFPI2, PID1, VAT1L, UPP1, PSG4, GPC5, NUDT7, RASGRP1, DTNA, IFTAP, WASHC3, SORL1, CCNH, CCL5, ZNF773, KRT34, MMUT, CXADR, GCA, ARMH4, ADGRE2
Column: mmc2.xlsx-Table_S6-Unnamed_2

Genes (187): XPO1, NDC80, LRRC8C, ELL2, PPM1D, CCDC18, PCLAF, MDFIC, DNA2, DDIAS, PIGK, SLC16A12, LRR1, FANCF, SIDT2, NTNG1, SLF1, USP1, EDIL3, CAST, SH3GLB1, CPD, APBB2, ST7, RAD21, HELLS, ARMC10, CKAP2, CFL2, MAP3K7CL, CSRP2, BIRC2, F3, CCNB2, BCAR3, SIK2, KIF18A, E2F3, KIF11, WDR7, RALY, BAG4, LPAR1, ABHD17B, HS2ST1, SLCO4C1, NCAPG, SKA2, CDK1, EML4, KITLG, CTSC, CCDC34, FPR1, DNAJC9, ZFP91, CMAS, GCLM, NABP1, MIA2, CALD1, ATRNL1, PAK1, PRIM2, TOM1L1, FNBP1L, RIMS2, MIS18BP1, ERI2, SPECC1L, API5, SAV1, TFCP2, WEE1, DCAF16, LMO4, CENPQ, BRIP1, ATAD5, DAB2, ABCB1, OSMR, ATF2, SWAP70, QSER1, MAGOHB, CREB3L2, TOMM34, JRKL, DLGAP5, RB1, LPP, SMARCE1, PLPP1, PLS1, TSPAN13, GSPT1, RFWD3, SLC36A4, AGPS, ITGB1, CENPK, CSRNP2, PSMD14, LSM5, FER, METTL16, MSANTD4, NEXN, WDHD1, SLC44A3, SYCP2, CDKN3, DIAPH3, SMC2, POLE2, BDNF, CHORDC1, FNDC3A, MNS1, CDC73, PAPSS2, ULK4, PRR11, CCDC146, TMEM52B, GOLT1B, ZWINT, DSEL, SPPL2A, CADPS2, ALDH1A1, CDC42SE2, ATP10D, ELK3, NUP205, RBL1, LRRC8B, TPX2, C18orf54, PIGU, RMI1, TBC1D5, HFE, PLEK2, ARHGEF5, DONSON, ARID5B, BAAT, NETO2, MINPP1, LRRC37A3, GLIPR1, NNMT, EDN1, THRB, HNRNPH3, CLIC4, KIF20B, BET1L, SNTB2, PSPC1, DBT, NRAS, C2CD3, SASS6, TRIP12, TLCD4, SRI, WDR76, E2F7, GULP1, ARHGAP11A, NUDCD1, B4GALT5, KREMEN1, BUB1, PPME1, DPP4, DBF4, PHACTR4, MTBP, MGAT2, SDHD, UGT2A3, PRMT3, NARS2
Column: mmc2.xlsx-Table_S6-RCC4

Genes (121): SRGAP1, CLDN1, ATG14, ABCA1, STAT1, GXYLT1, ATG16L2, EXTL2, SQLE, UGCG, FRMD5, GBP2, SMIM14, SPTBN1, TMEM135, SLITRK5, FAS, UBE2E2, MET, DPY19L1, TVP23B, PTPRK, DCBLD2, SEC23A, SEMA3C, IFIT1, FNDC3B, BTN3A3, NAPEPLD, HAS3, PMM1, ITGA2, DMD, ZFHX3, UPP1, DOCK4, IFIT2, DUSP6, FAM149B1, HMGA2, MACC1, PIK3IP1, IFI6, DGKH, HMGCR, NRIP1, DYNC2H1, BTN3A2, MMP10, TTC28, P3H2, VAC14, LIPA, ETV1, NRP1, SEMA3A, NAB1, NOTCH2, PTPRM, AASS, TFPI2, BIRC3, FAM3C, TLCD5, EXOC4, IFI44, PDCD4, TGFBR3, SLFN5, DIXDC1, BTN3A1, ADAMTS1, GOLM2, QTMAN, TMEM140, USP32, PABPC1L, SLC35F5, TNRC6B, OXCT1, ZEB2, TP53INP2, TPK1, GOLGA1, TCP11L1, AGL, TIMM8B, IFIT3, MEF2A, ITGB8, IL18, HERC4, TRIM23, CHD9, POLI, STK38L, JAG1, CASP4, TRIM9, MMP1, IFI44L, BMAL1, AKAP13, MFSD6, REV3L, BTN2A2, SKAP1, KLHL28, PDE4DIP, SSH2, ANKFY1, IFIH1, LOX, ZMYM2, GGT7, SUSD1, FRS2, ITGAV, YBX3, NAV3, CHN1
Column: mmc2.xlsx-Table_S6-Unnamed_5

Genes (587): GAS2, ARHGAP42, VPS13C, B3GALT2, CD2AP, CTNNA3, GLIPR1L1, NXPH1, ZSCAN4, ZNF793, LAMP5, PTPRZ1, LRRIQ1, OR2F1, ST6GALNAC3, PSG4, GLIPR1L2, PACRGL, PTBP2, ZNF154, BET1, CDC73, RUNDC3B, TTC6, ATXN7L3B, KCNIP4, ACSS3, ZNF737, ZNF676, GRM5, OR13C9, CRISP2, OR8U1, NDUFA5, MIS18BP1, ZNF382, CCDC179, DNAJC24, ADGRL2, PLPPR5, SLC35B3, MMP7, C6orf141, PLPPR4, PTGFR, IMPG1, SRI, PPP1R9A, ZNF98, CNTNAP2, CRYZ, GFRAL, OR13C2, LRRC7, ZNF93, TSPAN19, GRB14, ASAH2B, LIN7A, ZNF568, ZRANB2, TNNI3K, BIRC3, PEX2, ZNF773, LCORL, PSG6, CNTN5, PALMD, ABCB1, CASP1, TYR, ING3, COL11A1, GRIA4, CADPS2, SRSF11, AMY1A, MUC19, IMMP1L, SACK1B, GRM8, FLRT3, MAP2K4, OPN5, SSTR1, PCDH7, OR5M8, VN1R1, FUBP1, DCDC2, PCDH9, OR13C4, KIF21A, DPYD, TMEM123, ADGRL4, LRP1B, CNTN1, OR5J2, YIPF7, ZNF850, TAFA2, ZNF18, ABCA10, RERGL, MMP20, ADGRF4, TYW3, RASEF, SLIT2, UBTFL1, DIAPH3, MYF5, CPNE8, BMP2, OR8K5, TRAPPC2B, CADM2, HMGCLL1, CASD1, SLITRK3, NAV3, ALDOB, PFDN4, OR8H2, GUCY1A2, ANKEF1, SLC35A3, ZNF585A, SLC2A13, CEP126, ZNF547, AMY1B, HCRTR2, ZNF714, A1CF, ZC3H11D, CSTF2T, ZNF829, OR5I1, CAV1, PDZRN4, POT1, PIK3C2G, ANO3, ANXA1, FEZF1, ZNF607, TPK1, MSANTD4, LRRC53, URI1, AGL, MDFIC, UFM1, PLCB4, ZNF681, TMTC3, TRPS1, OR8U3, FAABTP, KIF2B, DBF4, NAALAD2, OR5T1, SCN9A, ZNF211, OR2A12, ZNF776, PTPRO, ZNF431, PTGER3, FIGN, RPL10L, KCNJ16, PPP1R12A, ANKRD13C, GNG11, OR8K1, KCNH7, TMEFF2, DEFB112, ZNF726, TRPM3, DEFB114, FPGT, OR4A47, PSG3, CNBD1, CDH8, HYAL4, GABRB1, GABRA4, MMP10, OR5W2, PRKG1, PSG5, PLPPR1, CAV2, TRIM64B, CALCR, RTCA, NELL2, CCDC85A, ANK3, PGAP4, RHAG, SLC25A40, LRRC40, FKBP3, LHX8, ZFP30, DPH5, DDI1, MMP27, WASL, ZNF729, BMP5, TRIM49D1, ABCD2, ZNF549, FIBIN, DYNC2H1, NRSN1, ZNF790, ABCA9, ZNF419, ZNF85, OTOGL, SLC13A1, ABCA8, ZNF682, ELP4, PKN2, PLSCR4, ZFC3H1, OR8K3, COX11, EXTL2, ADAM22, MBL2, ANO5, OR5T2, ZZZ3, COL21A1, CPED1, MGAT4C, DKK1, GBE1, AASS, OR5M9, CTH, GNPDA2, RDX, DCUN1D5, MDGA2, DCAF4L2, DCDC1, TRIM77, DNAJB4, ZNF772, ALX1, FPGT-TNNI3K, ZNF257, JRKL, CNTNAP4, SMC2, ETV1, SI, UBE3A, MMP1, ZNF804B, NTS, RPE65, FANCM, TCAF1, ZNF506, GABRA2, CABCOCO1, CRISP1, SLC6A15, ZNF461, KCND2, EPHA6, TRIM51, COL1A2, ZNF493, ZNF416, PON1, FRRS1, SPRED1, RLIG1, ZNF569, TMX4, ZC3H12C, TFEC, ZNF527, SCN7A, CADM1, DDX10, FAM181B, CASP5, OR9G4, PSG11, ZNF43, OR2A25, DOCK4, CNGB3, ZNF570, ZNF738, ALDH1A1, LRRN3, ST6GALNAC5, LRRK2, REDIC1, TRPC6, TRMT13, BAAT, PCDH15, VCAM1, ZNF875, ZNF253, ZNF90, PSG1, TRPC4, MAP2K6, OR13C3, NELL1, MIGA1, DBX2, MMUT, MYO1D, OR5M10, OR5F1, PIGK, SLC30A7, TBC1D15, ZNF420, BIRC2, LUZP2, DBT, PAPPA, BRINP3, RNF148, SLC17A6, CHRNA7, CHORDC1, SLC71A1, AGMO, CDC14A, IQUB, TMEM229A, COBLL1, NOX4, ZNF189, ZNF571, ZPLD1, RNPC3, ZNF730, ZNF543, ASB17, CASP4, TMTC2, LGR5, LRFN5, ZNF66, PSG7, NEXN, ZNF304, SLC5A12, AMY2A, ZNF585B, ZNF551, SLC38A11, KCTD8, ASB15, OR5M3, AK5, ZNF530, PRCP, IMMP2L, ZNF134, ZNF486, MLIP, ERICH3, ZNF675, PHYHIPL, CLEC14A, OR8J1, ABCA6, TRIM49, LMOD2, OR5M1, CENPQ, AASDHPPT, IFI44L, PLOD2, C11orf87, TMC1, MRPL50, COX10, SLC16A7, COX7B2, WNT16, PPP3R2, OR2A2, OLFM3, OR13C5, PTPRQ, ZNF671, SPAM1, KBTBD3, OR2A5, EPS8, TAS2R16, OR5AR1, OR5AP2, CRISP3, PSG2, SVIP, ZWINT, BTBD3, CYLC2, FOXA1, GIPC2, ZNF91, PSG8, ZNF805, CCDC59, METTL25, LRRC4C, CFAP300, LRRIQ3, USP33, PRL, GNGT1, SASS6, RABGGTB, SYT1, YAP1, HAO1, PGR, TOGARAM1, S1PR1, AMY1C, DEFB113, KCNJ3, TINAG, OR2A14, MYF6, ZNF626, KCNJ2, TRIM64, TEX47, CAPS2, IFI44, ZNF430, PSG9, SCN1A, TMEM117, OR8I2, HEPACAM2, POSTN, GPR88, OR8J3, PRMT6, ZNF548, MACROD2, VRK2, NTNG1, FAM13C, FOXP2, ZNF345, TES, HDGFL1, ZNF724, OR8H1, ZNF429, ATG4C, TMEM26, TSPAN12, RASSF9, GUF1, DOK5, PEG10, KLHL28, CA10, ZNF383, OR10AG1, ZNF540, CARD16, RAB21, ZFHX4, TOM1L1, PPFIA2, ZNF529, PPP1R3A, OR9G1, NEGR1, MMP12, PARD3B, ALG10B, CRPPA, FAM3C, ABCA5, MIPOL1, OR2F2, ZNF550, ZNF254, LRRTM4, CEP112, THAP2, PGK2, CEP290, STXBP4, SOSTDC1, ZNF460, HS3ST3A1, SGCE, PRPF39, TPH2, OR5AS1, ZNF567, RNF20, MEOX2, BBOX1, MEIS2, SLC44A5, DGKB, GRIN3A, OR13C8, TRIM49D2, AMY2B, GPR37, OR5M11, MMP16, PDGFD, GCA, MMP13, MMP3, BCHE, MUC15, FANCL, NXPE1, PLCB1, DEPDC1, PTCHD4, PRKACB, TFPI2, FSCB, VPS50, MSH4, TTLL7, ZNF749, ZNF573, CDIN1, TTC21B, DPH6, DORIP1, ZNF708, ANGPTL5, GLYATL3, OR6B1, OR8H3, PAWR, OR13F1, OR5T3, KCNC2, RNF133, ZNF260, LRIG3, DEFB110, PAK5, ZNF100, ZNF17, E2F7, ZNF208, CARD18, FANCF, SNX7, ZIK1, MMP8, LRRC39, GABRG1, CDH18, ACADM
Column: mmc2.xlsx-Table_S8-Genes_in_cPADs

Genes (548): OR10AG1, ZC3H11D, ZNF66, GABRB1, ZNF573, IMMP1L, ABCA8, ZNF254, GABRA2, DORIP1, KCND2, OR8J3, DCDC1, GRIN3A, AMY1C, GNPDA2, FIBIN, SACK1B, IMMP2L, PACRGL, ZNF85, ZNF189, FAM13C, SRSF11, HDGFL1, PEG10, C11orf87, NDUFA5, LRRK2, B3GALT2, DBF4, OR5AS1, SLC38A11, MRPL50, FANCM, ZNF682, KBTBD3, ZFC3H1, ZNF345, ZSCAN4, PGAP4, NEGR1, PRL, ELP4, ADGRF4, OR13C5, PTPRQ, NELL1, OR13C8, OR9G1, FUBP1, ZNF540, SRI, DNAJB4, OR5M11, ZRANB2, DEFB113, ABCD2, STXBP4, PSG8, TSPAN12, BTBD3, DDX10, TMEM117, HYAL4, CABCOCO1, TCAF1, ZNF98, TAS2R16, MMP27, GUCY1A2, MSANTD4, CRISP1, GNGT1, MLIP, DDI1, PIK3C2G, LAMP5, ZNF382, PSG4, CRISP2, CSTF2T, ALX1, OR5M3, CALCR, COX10, ADGRL4, TRMT13, ZNF569, CRPPA, CNBD1, GNG11, KCTD8, TMEM123, ZNF17, ABCA10, PTPRO, ZNF726, LRRC7, KCNJ2, E2F7, YAP1, ST6GALNAC5, OR13C2, PLCB1, ZNF671, CDIN1, OR5W2, KIF21A, HCRTR2, CHORDC1, ANKEF1, PPFIA2, RPE65, CASP5, KLHL28, CPED1, REDIC1, LRRIQ1, ZNF253, OR8K5, CRISP3, ZNF91, AGMO, COL11A1, CLEC14A, CADPS2, ZNF18, GFRAL, DEPDC1, MMP20, OR2A12, CASD1, BET1, RHAG, PCDH15, TRIM49D1, ZNF154, MMP1, SLC71A1, SSTR1, ZNF567, TOM1L1, ST6GALNAC3, NELL2, ASB17, DEFB110, GABRA4, LMOD2, PRPF39, ZFP30, OR5T2, MDGA2, FLRT3, ZNF430, TRIM51, RDX, ZNF460, FEZF1, RASSF9, MYF6, FAABTP, DOK5, OTOGL, RABGGTB, CDC14A, S1PR1, BMP5, PDZRN4, ZNF527, TFPI2, TTLL7, PGR, ABCB1, MAP2K4, LRIG3, ZNF708, PPP3R2, SLC17A6, DYNC2H1, PTPRZ1, ZNF304, MMP10, ZNF543, TPH2, DIAPH3, ZFHX4, EXTL2, GRM8, SLC44A5, ZNF571, OR5J2, SLC30A7, RPL10L, LRRIQ3, OR13F1, MMP3, PPP1R9A, MMP13, ANK3, ZNF585B, ALG10B, OR13C3, FOXA1, PAWR, OR8J1, ZNF772, MAP2K6, ZNF570, GAS2, FOXP2, BIRC2, MUC15, DBX2, SYT1, ZNF416, ERICH3, CD2AP, ZNF506, CAPS2, GUF1, OR5M8, NRSN1, ETV1, SGCE, PEX2, SCN7A, TMEM229A, ADAM22, CA10, AGL, ACADM, MEIS2, OR5M9, SLC2A13, OR5I1, TPK1, DEFB114, ABCA6, PFDN4, ZNF529, CTH, UFM1, NEXN, FSCB, ASB15, ZNF134, FAM181B, PSG6, ZNF676, MBL2, OR13C9, GLIPR1L2, LRRC39, ZNF257, HEPACAM2, LRRN3, ZNF420, DCAF4L2, RERGL, ZNF93, CAV1, IQUB, DKK1, CADM1, CNTN1, HMGCLL1, GRB14, TYW3, LRRC40, PLSCR4, C6orf141, SLC6A15, KCNH7, OR5M1, MIPOL1, CNGB3, NTNG1, PSG7, ZNF729, OLFM3, TRIM64B, ZNF626, MMUT, COX11, RTCA, OR2A25, SPRED1, POSTN, DCUN1D5, TSPAN19, OR8H2, OR8H1, VCAM1, SASS6, FKBP3, MSH4, LRRC53, OR2F2, TRIM64, SLC13A1, RAB21, ZZZ3, PSG2, COBLL1, COL1A2, ANO3, CAV2, ZNF737, ANKRD13C, ANGPTL5, VN1R1, DGKB, DNAJC24, GPR88, GBE1, USP33, MACROD2, DCDC2, MYF5, FRRS1, RUNDC3B, ZNF875, CASP1, OR5T3, GRM5, ALDOB, PIGK, NAV3, TRPC4, GLIPR1L1, ZNF790, PLOD2, FIGN, SCN1A, MMP12, CCDC59, ZC3H12C, PON1, PSG11, MDFIC, FAM3C, PDGFD, ATXN7L3B, AASDHPPT, SLITRK3, ING3, DPH6, SLC25A40, IFI44, METTL25, ZNF730, TTC21B, ZNF211, ZNF100, CFAP300, PPP1R12A, LIN7A, TRIM49, PSG1, ZNF804B, ZNF738, ZNF549, ZNF585A, CCDC179, TYR, PRKACB, ZNF675, ZNF419, FPGT-TNNI3K, BBOX1, COL21A1, ZNF548, OR8K1, OR2A2, SI, ZNF208, OPN5, CARD18, TMTC2, CNTN5, NTS, GCA, DEFB112, SVIP, PSG3, TMX4, DOCK4, PSG9, ZNF551, OR8I2, PRCP, CEP126, CEP290, KCNJ16, AMY2A, PPP1R3A, KIF2B, AK5, TINAG, MIGA1, ALDH1A1, MEOX2, SLIT2, ZNF805, CENPQ, MMP16, PLPPR5, PTGFR, TMTC3, ARHGAP42, LUZP2, OR8H3, ZIK1, ZNF607, WNT16, ZNF461, GIPC2, OR8U1, ZNF431, ZNF714, DPYD, CADM2, YIPF7, BIRC3, TAFA2, TBC1D15, ABCA5, GRIA4, LCORL, ZNF850, SLC5A12, BCHE, POT1, DPH5, LRFN5, AASS, AMY2B, RNF20, OR6B1, TOGARAM1, ZNF429, ZNF260, PRKG1, VPS50, MIS18BP1, PRMT6, CRYZ, ZNF568, ZNF493, PLPPR1, ZNF773, TES, ASAH2B, THAP2, OR5AP2, GPR37, OR5T1, NXPE1, PTGER3, MGAT4C, ZNF547, CCDC85A, HAO1, TFEC, LGR5, KCNC2, ZNF486, ZNF681, CASP4, DBT, CYLC2, ZNF90, JRKL, PCDH9, ZNF550, A1CF, VRK2, OR2A14, CDC73, CNTNAP2, TRIM77, KCNIP4, NOX4, PSG5, RLIG1, PHYHIPL, HS3ST3A1, NAALAD2, SCN9A, SNX7, RNPC3, TTC6, CARD16, SLC16A7, COX7B2, CPNE8, PTBP2, PGK2, ACSS3, MMP8, OR9G4, PTCHD4, SOSTDC1, ZWINT, PALMD, SLC35A3, BMP2, SMC2, FANCL, ZNF793, OR13C4, ZNF43, ZNF530, GLYATL3, AMY1A, MMP7, ADGRL2, ZNF749, FANCF, OR5F1, SPAM1, IFI44L, RNF133, PLCB4, TMC1, ANO5, ANXA1, LHX8, AMY1B, ZNF776, RNF148, TMEM26, WASL, EPS8, ZNF829, ZNF383, ABCA9, TRIM49D2, GABRG1, OR5M10, TRPC6, PLPPR4, FPGT, BAAT, UBTFL1, TNNI3K, OR2A5
Column: mmc2.xlsx-Table_S9-Clusters

Paper: PMC11387257 (part 2 of 2)
